Gene lists read by software from the paper's tables and supplementary files (Rummagene). Names were converted to human gene symbols, whatever the organism studied; row order is not kept.

Genes (1878): ABCA1, ABCA10, ABCA12, ABCA13, ABCA2, ABCA4, ABCA6, ABCA7, ABCB4, ABCB6, ABCC10, ABCC11, ABHD16B, ABHD5, ABL1, ABL2, ACAA1, ACAD11, ACADM, ACKR3, ACOXL, ACTR8, ACVR2A, ACY3, ADAM12, ADAM2, ADAMTS1, ADAMTS13, ADAMTS4, ADAMTS8, ADAMTSL4, ADARB1, ADCK2, ADCK5, ADCY1, ADCY7, ADCY8, ADD3, ADGRA1, ADGRA2, ADGRA3, ADGRB3, ADGRE1, ADGRE2, ADGRF3, ADGRF5, ADGRL1, ADGRL2, ADGRV1, ADNP, ADRA1A, ADRA1B, ADSS1, AGAP1, AGBL1, AGGF1, AGO2, AGPAT4, AGXT, AHDC1, AHI1, AHNAK, AIF1L, AIPL1, AJAP1, AJM1, AKAP6, AKIRIN1, AKR1C1, AKR1D1, AKR7A3, AKT2, ALAS1, ALDH1A1, ALDH7A1, ALG12, ALK, ALMS1, ALOX15B, ALPK2, ALX1, AMACR, AMOTL1, AMZ1, ANAPC10, ANAPC11, ANAPC2, ANGPT2, ANGPTL5, ANGPTL7, ANK3, ANKRD11, ANKRD18B, ANKRD26, ANKRD30B, ANKRD31, ANKRD34A, ANKRD36C, ANKRD49, ANKRD61, ANKRD62, ANKRD9, ANKS1B, ANKS6, ANO4, ANO5, AP3B1, AP3B2, AP4B1, APBA1, APC, APLNR, APLP1, APLP2, APOC1, ARAP2, ARAP3, ARC, ARFGEF1, ARHGAP17, ARHGAP20, ARHGAP33, ARHGAP39, ARHGAP40, ARHGEF10L, ARHGEF17, ARHGEF18, ARHGEF40, ARID3A, ARL10, ARL16, ARL6, ARMC9, ARSA, ARSJ, ARV1, ASAH2, ASCL4, ASF1A, ASH2L, ASPM, ASPN, ASTN2, ASXL2, ATAD2B, ATG101, ATG16L1, ATM, ATN1, ATP13A2, ATP1B2, ATP23, ATP2B4, ATP2C1, ATP5F1A, ATP6V1B1, ATP6V1G2, ATP8A1, ATP8B1, ATXN1, ATXN2, AZIN1, B3GNT6, BAHCC1, BAHD1, BASP1, BATF, BAX, BAZ1A, BAZ2B, BBOF1, BCL11A, BCL2L12, BCL6B, BCL9, BDKRB1, BDP1, BEND2, BEND7, BFSP2, BIRC6, BKGD, BLTP1, BLTP2, BMPR2, BNIP1, BOC, BRCA2, BRD10, BRD3, BRD4, BRD8, BRD9, BRINP3, BRPF3, BRSK2, BRWD1, BSND, BTG3, BTNL8, BTRC, C11orf42, C12orf75, C19orf38, C19orf47, C1QL2, C1QL3, C1QTNF1, C1QTNF5, C1orf35, C1orf94, C2orf42, C2orf81, C3, C3orf80, C4orf50, C8G, C8orf58, CA2, CACNA1A, CACNA1G, CACNA1H, CACNG5, CACUL1, CACYBP, CADM1, CALCR, CALHM1, CAMK1D, CAMK2A, CAMK2B, CAMKK1, CAMSAP3, CAMTA2, CAPN10, CAPN14, CAPN2, CAPN9, CAPRIN1, CAPRIN2, CAPZB, CARD14, CARM1, CASP9, CASZ1, CATSPER4, CAVIN2, CBFB, CBL, CBLL1, CC2D1A, CCAR1, CCDC112, CCDC126, CCDC149, CCDC150, CCDC28A, CCDC3, CCDC61, CCDC74A, CCDC74B, CCDC88C, CCL17, CCNE1, CCNJL, CCNL1, CCNL2, CCNP, CCSER2, CCT7, CD1B, CD2, CD27, CD320, CD36, CD5, CD81, CD93, CDC20, CDCA4, CDH23, CDH3, CDH9, CDK12, CDK13, CDK14, CDK5RAP1, CDK9, CDKN2A, CDO1, CECR2, CEL, CELF4, CELSR1, CENPE, CEP112, CEP135, CEP250, CEP290, CEP95, CES1, CFAP100, CFAP44, CFAP52, CFAP58, CFAP65, CFAP92, CGN, CHAT, CHD1, CHD5, CHD7, CHD9, CHGA, CHPF, CHRD, CHST3, CHTF8, CIC, CIITA, CILP2, CKAP2, CKAP4, CKM, CLASP1, CLASP2, CLCN4, CLDN17, CLDN5, CLMP, CLOCK, CMKLR2, CMTM5, CMTM6, CMYA5, CNDP1, CNGB1, CNKSR1, CNN3, CNOT1, CNOT12, CNTN6, CNTNAP2, COASY, COL11A2, COL14A1, COL18A1, COL22A1, COL24A1, COL28A1, COL2A1, COL4A4, COL4A5, COL5A1, COL5A3, COL6A1, COL6A2, COL6A3, COL6A5, COL7A1, COL8A1, COL9A1, COL9A2, COLEC11, COP1, COPS8, COQ8B, CPA4, CPNE3, CPQ, CPS1, CPSF1, CPXM1, CPZ, CREB3, CRELD1, CRNN, CRTAM, CRTC1, CRYAA, CRYAB, CRYBG3, CSDE1, CSF1, CSF3R, CSNK1E, CSNK1G2, CSPG4, CSPP1, CTNNA2, CTSB, CTTN, CTTNBP2, CUBN, CUL2, CUL5, CUL7, CUL9, CUX2, CXXC5, CYB5R2, CYBC1, CYC1, CYLC2, CYP11A1, CYP17A1, CYP26B1, CYP8B1, CYREN, DAND5, DAP, DAXX, DCAF13, DCAKD, DCBLD1, DCTN1, DCTPP1, DCUN1D3, DDX23, DDX27, DDX4, DDX47, DDX49, DEFA5, DEFB113, DET1, DGKQ, DGKZ, DHRS11, DHRS2, DHTKD1, DHX32, DHX34, DIP2C, DISP3, DLAT, DLEC1, DLGAP4, DMAP1, DMRT3, DMTN, DMXL1, DMXL2, DNAH3, DNAH5, DNAH6, DNAH7, DNAH9, DNAI1, DNAI4, DNAJB7, DNAJC10, DNAJC2, DNAJC30, DNASE1, DNM3, DOCK1, DOCK10, DOCK3, DOCK9, DOT1L, DRC11, DRGX, DSCAM, DSCAML1, DSE, DUSP22, DVL1, DVL3, DYNC1I1, E2F8, ECE1, ECE2, ECT2, EDIL3, EEF1A2, EEF1D, EFCAB5, EFEMP2, EFNB1, EGFR, EGR1, EGR2, EHD1, EHD4, EIF2AK2, EIF2S1, EIF3D, EIF4A1, EIF4E, EIF4G1, EIF4G3, ELF2, ELF4, ELFN1, ELK3, ELK4, ELMO3, EMC10, EMCN, EME1, EMID1, EML5, ENTPD6, EPHA2, EPHB1, EPHB3, EPHX3, EPRS1, ERAP2, ERCC2, ERGIC2, ERGIC3, ERMP1, ERP27, ERVV-1, ERVV-2, ESRP1, ETV3, EVC, EVC2, EVX1, EXD2, EXOC2, EXOC3, EXOC3L2, EXOC8, EXOSC10, EYS, F13B, F8, FAAP100, FADD, FAF1, FAHD2A, FAM117B, FAM131B, FAM13B, FAM151A, FAM186A, FAM20C, FAM216B, FAM217A, FAM228B, FAM47A, FAN1, FANCA, FANCM, FASTK, FAT1, FBLN7, FBN3, FBXL20, FBXL3, FBXL6, FBXO16, FBXO21, FBXO24, FBXO27, FBXO31, FBXO38, FBXO39, FBXO46, FCGBP, FCHO2, FCRL5, FECH, FGD3, FGD6, FGF4, FGF6, FHIP1B, FHOD3, FIBCD1, FKBP9, FKTN, FLCN, FLG, FLG2, FLNA, FLNB, FMN2, FMNL3, FMOD, FN1, FNDC1, FOLH1, FOLR3, FOS, FOXC2, FOXJ1, FOXN4, FOXO1, FRAS1, FRAT2, FRMD4A, FRY, FRZB, FSCB, FSD1L, FSD2, FSIP2, FTCD, FUT5, FXR1, FXR2, FZD10, GABBR1, GABRA3, GABRA5, GABRA6, GABRB1, GAD1, GAL3ST4, GALNT16, GALNTL6, GALP, GALT, GAPVD1, GARIN4, GARIN5B, GAS2L2, GCC1, GCM2, GCN1, GCNA, GDF11, GFI1, GFOD2, GFPT2, GGA1, GGT5, GHSR, GIGYF2, GIPC1, GJA5, GJD3, GLB1L, GLDC, GLIS3, GLRB, GNA11, GNAS, GNAT1, GOLGA6L2, GOLGA8B, GON4L, GOT1, GOT1L1, GPAM, GPATCH1, GPATCH2, GPBAR1, GPR108, GPR132, GPR161, GPR179, GPR34, GPR4, GPRC5C, GPRIN1, GPS1, GRAMD1A, GREB1, GRID2, GRID2IP, GRIK3, GRIK5, GRIN3B, GRIP1, GRM6, GSE1, GSTM1, GUF1, GULP1, H1-10, H1-7, H2BC17, H2BC5, H4C1, HACD4, HADHA, HAO1, HAPLN4, HDAC4, HDGFL2, HEATR1, HEATR4, HECTD4, HECW2, HELZ, HEMK1, HERC2, HERC4, HGF, HIPK3, HIVEP2, HKDC1, HLA-B, HLA-G, HLTF, HMCN1, HMX1, HNRNPA2B1, HNRNPH3, HNRNPK, HOXA3, HOXA4, HOXA9, HOXC10, HOXC13, HPS5, HRAS, HS3ST3A1, HSD3B1, HSD3B7, HSF1, HSF5, HSPA12A, HSPA1L, HSPG2, HSPH1, HTR3B, HTR5A, HTT, HYCC2, ICA1, ICAM3, ICOS, IDE, IDH3G, IER5, IFI35, IFI44L, IFITM1, IFNA16, IFT70A, IGF2BP2, IGF2R, IGFALS, IGSF10, IGSF5, IL10RA, IL17RA, IL17RE, IL32, IL7, ILKAP, INF2, INPP4B, INSM1, INTS3, INTS4, IP6K1, IPO5, IQSEC2, ITGA10, ITGA11, ITGA2, ITGA4, ITGA7, ITGA9, ITGAD, ITGB4, ITGB5, ITPK1, ITPR2, ITPRID2, IVL, IZUMO1R, JCAD, JPH2, KBTBD6, KCNA4, KCND2, KCNH1, KCNH2, KCNH8, KCNJ11, KCNJ16, KCNJ4, KCNK15, KCNK3, KCNK7, KCNN3, KCNQ1, KCNU1, KCTD18, KDM1B, KDM2B, KDM3B, KDM6B, KERA, KHK, KIAA0319, KIAA0408, KIAA0586, KIAA1217, KIDINS220, KIF11, KIF14, KIF16B, KIF1A, KIF1C, KIF20B, KIF21B, KIF26A, KIFC3, KIN, KIRREL1, KLF12, KLHL13, KLHL2, KLHL20, KLHL27, KLHL29, KLHL34, KLKB1, KLRG2, KMT2A, KMT2B, KMT5B, KNOP1, KPNA1, KPNA4, KPNA7, KRCC1, KRT10, KRT12, KRT14, KRT15, KRT17, KRT2, KRT28, KRT34, KRT35, KRT4, KRT76, KRT9, KRTAP10-6, KRTAP10-8, KRTAP19-3, KRTAP4-8, KRTAP5-7, KTI12, LACTB2, LAMA1, LAMA3, LAMA5, LAMB1, LAMB2, LAMC3, LARP1B, LARP4, LARP7, LASP1, LAT, LATS2, LDAH, LDHD, LETM1, LGI2, LGI4, LHFPL6, LHX9, LIFR, LIG4, LILRB2, LIMCH1, LIN7A, LIN7B, LIPH, LIPI, LMAN1, LMF2, LMTK3, LONP2, LOXL2, LOXL4, LRCH2, LRCH3, LRP6, LRPPRC, LRRC14B, LRRC17, LRRC36, LRRC41, LRRC45, LRRC49, LRRC75B, LSMEM2, LTBP1, LUC7L, LYSMD3, LYST, LYZL6, M6PR, MADCAM1, MADD, MAEA, MAFG, MAGED1, MAGI1, MAGI2, MAN2A2, MAN2B1, MAN2C1, MAP1B, MAP3K21, MAP3K5, MAP3K9, MAP7D1, MAPK11, MARCHF4, MARCHF8, MARK2, MAS1L, MAST3, MAU2, MBD2, MBD6, MBOAT4, MBTPS1, MCF2, MCM3AP, MCM5, MCM7, MCOLN3, MDN1, MECR, MED12L, MED13L, MEGF8, MEI1, MEIS3, MEP1A, MGAM, MGAT4A, MICAL2, MIDN, MIGA2, MINAR1, MINDY4, MISP, MKLN1, MLC1, MLH1, MLLT1, MMADHC, MMP21, MNDA, MNT, MOCS2, MON1B, MORC2, MOV10, MPDZ, MPEG1, MPHOSPH9, MPRIP, MRC2, MRGPRG, MRGPRX4, MROH1, MROH2B, MROH8, MRPL9, MRPS9, MS4A10, MS4A2, MSH3, MTAP, MTCL3, MTHFSD, MTMR11, MTNR1A, MTRF1L, MTTP, MTUS2, MUC12, MUC15, MUC16, MUC17, MUC4, MUC5B, MUC6, MVP, MX2, MXRA8, MYCBP2, MYH1, MYH2, MYH3, MYH9, MYLK, MYO10, MYO16, MYO18A, MYO7B, MYOCD, MYOD1, MYOF, MYOG, MYORG, MYRF, MYT1, MYT1L, N4BP2, NACA, NACC1, NADSYN1, NAPEPLD, NAT10, NAV2, NAXD, NBAS, NBEA, NBEAL1, NBPF10, NBPF20, NCALD, NCAN, NCAPD2, NCAPD3, NCBP1, NCDN, NCEH1, NCK2, NCOA2, NCOA6, NCOR2, NCR3, NDST1, NDUFA10, NDUFB5, NDUFS7, NEB, NECAB2, NEDD9, NEFM, NEK10, NEU3, NEUROD4, NF1, NFATC1, NFIA, NHLRC2, NHSL3, NIBAN1, NICOL1, NIPA2, NIPBL, NKAPD1, NKTR, NKX1-1, NKX2-5, NLRC5, NLRP14, NLRP7, NLRP8, NLRP9, NMU, NOL4L, NOL6, NOSTRIN, NOTCH1, NPAS1, NPAT, NPEPL1, NPFFR1, NPHP4, NPM3, NPRL3, NR0B1, NR1H3, NR2E1, NRBP1, NRBP2, NRG1, NRP1, NSD3, NSRP1, NSUN5, NTMT2, NTNG1, NTS, NUDT19, NUDT4, NUDT7, NUMA1, NUP210, NUP210L, NUTM2G, NXPE1, OBSCN, ODAD1, OGDHL, OLFM4, OPCML, OR1J1, OR1K1, OR1L3, OR2AK2, OR2AT4, OR2B2, OR2B6, OR2H2, OR51E2, OR51I2, OR5AS1, OR5H2, OR5J2, OR5K3, OR5M11, OR5M3, OR8D4, OR8J3, OSBPL2, OSBPL6, OTOF, OTOG, OTOGL, OXGR1, P2RY11, P4HA3, PABIR2, PACS2, PACSIN1, PALM2AKAP2, PANX2, PAPOLA, PAPPA, PAPPA2, PARP14, PASK, PATL1, PAX2, PAXBP1, PC, PCBP3, PCDH12, PCDH18, PCDH7, PCDH8, PCDH9, PCDHA1, PCDHA4, PCDHA8, PCDHA9, PCDHB12, PCDHB7, PCDHGA11, PCDHGA6, PCED1A, PCF11, PCGF3, PCLO, PCSK4, PCTP, PDCD10, PDCD2L, PDCD6, PDCL3, PDE10A, PDE3A, PDE4D, PDE4DIP, PDE6A, PDE7A, PDPR, PDYN, PDZD2, PDZD8, PDZK1, PELI2, PER1, PER3, PFAS, PGAP4, PHAX, PHETA1, PHF10, PHF2, PHF20L1, PHLPP1, PHOX2A, PIBF1, PIEZO1, PIEZO2, PIGC, PIGK, PIGQ, PIK3C3, PIK3CG, PIK3R1, PIK3R2, PITPNA, PITX3, PIWIL1, PKD1L1, PKLR, PKM, PLA1A, PLAAT4, PLAT, PLCD4, PLCE1, PLD2, PLD6, PLEKHA6, PLEKHB2, PLEKHG4B, PLEKHH3, PLG, PLIN1, PLK1, PLK2, PLOD3, PLPP2, PLXNA1, PLXNA3, PLXNA4, PLXNB1, PLXNB2, PMS1, PNKD, PNPLA3, PNPLA6, PNPT1, PODN, POF1B, POFUT4, POLA2, POLM, POLQ, POLR3G, POLRMT, POM121C, POU5F2, POU6F2, PPARGC1A, PPP1R10, PPP1R13L, PPP1R35, PPP1R3A, PPP1R3D, PPP1R7, PPP1R9A, PPP2R2A, PPP2R5D, PPP3CA, PPP4R1, PPP6C, PPRC1, PRAG1, PRAM1, PRAMEF12, PRAMEF4, PRDM16, PREX1, PREX2, PRIMPOL, PRKAB2, PRKCG, PRKCH, PRKDC, PRKRA, PROKR2, PROS1, PRPF19, PRPF40B, PRR12, PRR35, PRRC1, PRRC2A, PRRT1, PRRT2, PRSS55, PRSS57, PRTG, PRUNE2, PSD, PSMD11, PSMD2, PSMD4, PSMG1, PSORS1C1, PTBP2, PTCH1, PTCH2, PTDSS1, PTEN, PTGER3, PTH1R, PTN, PTPN12, PTPN21, PTPN4, PTPRD, PTPRG, PTPRO, PTPRS, PTPRU, PTPRZ1, PUDP, PXDN, PXDNL, PYGM, PZP, QSOX1, RAB3GAP1, RAB3IP, RAB40AL, RAB42, RABGAP1L, RAD50, RAD54B, RADIL, RAI1, RAMP3, RANBP2, RAP1GAP2, RARB, RASA3, RASAL1, RASAL3, RASGRP2, RASGRP3, RASSF4, RB1CC1, RBBP5, RBBP6, RBBP8, RBCK1, RBFOX1, RBM15, RBM19, RBM27, RBM43, RBM44, RBM47, RBM48, RCOR3, RDH10, RDH8, REC8, REDIC1, RELL1, REXO1, RFC1, RFX1, RFX5, RFX7, RGL2, RGS3, RGS6, RGS7, RHOT2, RIF1, RIMKLA, RING1, RIPOR1, RITA1, RNASEH2A, RNASEH2B, RNF145, RNF170, RNF212, RNF8, RNLS, ROBO1, ROBO2, RP1L1, RPH3AL, RPL22, RPL26L1, RPN1, RPP40, RPTOR, RRBP1, RSF1, RTL6, RTN2, RTN4RL1, RUSC2, RWDD2B, RXFP3, RXFP4, RYR1, RYR3, SACK1E, SACS, SAFB, SAFB2, SALL3, SAMD1, SAMD4A, SAMD9L, SAMHD1, SARDH, SART3, SASS6, SBF1, SBNO1, SBNO2, SCAF1, SCAF11, SCAP, SCGN, SCLY, SCN1A, SCN4A, SCPEP1, SCRIB, SCRN2, SCRT1, SCT, SCUBE1, SCUBE3, SCYL1, SDF4, SDHA, SEC13, SEC16A, SEC16B, SEC31A, SEC63, SEL1L3, SELENOW, SEMA4D, SEMA5B, SEMA6B, SENP1, SENP7, SEPTIN5, SERPINA12, SETBP1, SETD1B, SEZ6, SFI1, SFRP5, SGIP1, SH2D3C, SH3BP5, SH3PXD2A, SH3TC2, SHANK1, SHANK3, SHB, SHCBP1, SHROOM3, SIAH3, SIDT1, SIGLEC11, SIGLEC5, SIN3A, SIN3B, SIPA1L3, SKA2, SKI, SKIC2, SLAMF1, SLAMF9, SLC10A7, SLC15A3, SLC16A6, SLC17A2, SLC1A3, SLC25A6, SLC29A4, SLC2A3, SLC2A6, SLC2A7, SLC30A1, SLC35A5, SLC35B4, SLC35F6, SLC35G2, SLC38A10, SLC38A8, SLC39A8, SLC44A2, SLC45A4, SLC46A2, SLC49A4, SLC4A10, SLC4A3, SLC4A7, SLC5A2, SLC5A6, SLC60A2, SLC6A18, SLC6A19, SLC6A7, SLC71A1, SLC7A4, SLC8B1, SLC9A2, SLC9A7, SLCO4A1, SLTM, SLU7, SLX4, SMARCA4, SMARCD1, SMC1A, SMC1B, SMC3, SMG5, SMPD1, SMPDL3B, SMTN, SND1, SNRNP40, SNURF, SNW1, SNX13, SNX18, SNX25, SNX29, SNX32, SOCS4, SOD3, SOX17, SP100, SP140L, SPAG1, SPAG16, SPAG7, SPANXC, SPATA18, SPATA20, SPATA2L, SPATA31G1, SPATC1L, SPEG, SPEN, SPG11, SPHKAP, SPMIP6, SPMIP8, SPOCD1, SPSB2, SPTBN5, SPZ1, SREBF1, SRPRA, SRRM2, SRRT, SRSF11, SRSF7, SRSF9, SSB, SSC5D, SSH1, ST3GAL5, ST8SIA6, STAMBPL1, STAT3, STAT5A, STIM2, STK10, STK31, STPG2, STRC, STRN, STT3A, STX2, STXBP5, SUGP1, SUGP2, SULT1C3, SYCP2, SYDE1, SYNE1, SYNE2, SYNGAP1, SYPL2, SYT1, SYT7, TAF1B, TAF1C, TAF1L, TAF6L, TAF9, TANGO6, TAPBP, TARS1, TASOR2, TBC1D10B, TBC1D10C, TBC1D23, TBL2, TBX10, TBX19, TBX20, TCEANC, TCERG1, TCF20, TCF4, TCF7L1, TCF7L2, TCIRG1, TCP11, TCTN2, TDRD9, TECTA, TEDC2, TEKT4, TENM1, TENM2, TENT4A, TEP1, TERB1, TET2, TFB2M, TGM1, THAP2, THBS2, THNSL2, THOP1, THRAP3, THSD4, TIAM1, TICAM1, TIGD7, TLK1, TLR1, TLR4, TLR7, TM4SF20, TM6SF1, TMCC1, TMCO4, TMED7-TICAM2, TMEM102, TMEM107, TMEM120B, TMEM123, TMEM130, TMEM131, TMEM131L, TMEM132A, TMEM132B, TMEM143, TMEM147, TMEM151A, TMEM156, TMEM158, TMEM163, TMEM168, TMEM175, TMEM178A, TMEM185B, TMEM198, TMEM266, TMOD1, TMPRSS4, TMTC4, TNFRSF25, TNFSF4, TNK1, TNN, TNRC18, TNRC6A, TNRC6B, TOGARAM2, TOMM7, TOMM70, TOP2B, TOPORS, TP73, TPRN, TPST2, TPTE, TRAF7, TRAK1, TRANK1, TRAPPC2L, TRIB1, TRIM17, TRIM2, TRIM21, TRIM33, TRIM44, TRIM60, TRIM63, TRPA1, TRPC1, TRPC6, TRPM2, TRPM3, TRPM4, TRPM6, TRPM8, TRPV4, TRPV5, TRRAP, TSEN34, TSGA10, TSLIG3A, TSPAN9, TSPOAP1, TSPYL1, TSPYL2, TTBK2, TTC1, TTC23L, TTC31, TTC39B, TTC6, TTI1, TTK, TTLL5, TTLL8, TTN, TUBA1C, TUBB6, TUBGCP2, TUBGCP4, TUSC3, TUT1, TWF1, TYR, TYW3, UBAP2, UBASH3B, UBE2B, UBR4, UGCG, UGT2B28, UHMK1, UMODL1, UNC79, UNC80, UPK1B, UPP1, UQCC6, URM1, UROC1, USF1, USH2A, USP20, USP30, USP33, USP34, USPL1, UTP14C, UTP15, UTP20, UTP25, UTP4, UTS2R, VASP, VCAN, VEZT, VIPR2, VIRMA, VN1R2, VPS13A, VPS13B, VPS13D, VPS16, VPS37D, VPS41, VPS4B, VPS51, VWA5A, WAPL, WASHC4, WBP1, WDPCP, WDR24, WDR5, WDR55, WDR6, WDR7, WDR87, WDR90, WDTC1, WFDC1, WFIKKN2, WHAMM, WIZ, WNK1, WNK2, WNK3, WNT2, WNT5B, XCR1, XIAP, XIRP2, XKR6, XKR7, XPOT, XRCC5, XRRA1, YEATS2, YIPF6, YLPM1, ZAR1L, ZBTB20, ZBTB3, ZBTB7C, ZC3H13, ZCCHC14, ZCCHC8, ZDBF2, ZDHHC23, ZDHHC3, ZFAND4, ZFAT, ZFC3H1, ZFHX2, ZFHX3, ZFHX4, ZFP1, ZFP28, ZFP64, ZFYVE28, ZGLP1, ZHX1, ZIC3, ZMYM4, ZMYM6, ZNF106, ZNF114, ZNF205, ZNF212, ZNF217, ZNF227, ZNF232, ZNF286A, ZNF30, ZNF311, ZNF319, ZNF331, ZNF358, ZNF366, ZNF382, ZNF383, ZNF428, ZNF502, ZNF513, ZNF514, ZNF536, ZNF541, ZNF548, ZNF554, ZNF555, ZNF557, ZNF559, ZNF567, ZNF655, ZNF658, ZNF680, ZNF699, ZNF701, ZNF709, ZNF729, ZNF732, ZNF771, ZNF775, ZNF793, ZNF814, ZNF821, ZNF827, ZNF837, ZNF850, ZNF878, ZNHIT2, ZRANB2, ZSCAN1, ZSCAN10, ZSCAN4, ZSWIM9, ZW10, ZXDB
Column: 13073_2021_926_MOESM4_ESM.xlsx-BoC258-CGI_gene
Caption: this can lead to marked changes in mean tumor volumes (see also Additional file **4**)  Additional file 4: Table S3. Tables of SNVs identified in primary resistant PDX models

Paper: PMC8283888 (part 14 of 14)
